Source: Rummagene, which extracts columns of genes from supplementary tables. Genes are given as human symbols even where the study used another organism, and not in the table's order.

Genes (7): CD44, ALDH1L1, AQP4, GAPDH, MAPRE2, CDKL5, GFAP
Column: Data_Sheet_1.pdf-0-TARGET

Paper: PMC13759366
